Gene lists read by software from the paper's tables and supplementary files (Rummagene). Names were converted to human gene symbols, whatever the organism studied; row order is not kept.

Genes (241): AASDHPPT, ACADVL, AGTPBP1, AKAP11, ANKRD20A1, ARHGEF19, ARID1A, ARMC1, ARMC10, ARPC1B, ASGR1, ASPNAT, ATF6, ATMIN, ATP9A, AVPI1, BCAN, BIRC7, C11orf87, C15orf61, C18orf21, C1QTNF5, CALM3, CARD11, CASR, CCDC112, CCDC57, CCNA2, CCNG1, CCNT2, CD164L2, CD248, CD93, CDK16, CELSR3, CENPV, CEP192, CERS4, CHADL, CHD3, CHTOP, CIRBP, CLEC11A, CLEC9A, CLXN, CNIH4, CPZ, CREBRF, CREG2, CRIP2, CSGALNACT1, DCAF12L1, DCBLD1, DENND2D, DET1, DGUOK, DIS3L2, DLGAP1, DLGAP2, DNAAF19, DNLZ, DOCK8, DOK7, DRC8, DRGX, DSCAM, EGLN2, EIF4G2, EMC10, EMC4, ENO1, EOLA1, ESR2, ESRRB, EXD3, FAM236C, FBXO24, FILIP1L, FIZ1, FLOT2, FMNL1, GABRB3, GJA4, GJD3, GMFB, GNAS, GZF1, HEBP2, HGH1, HSD11B1L, HSPB2, HSPB9, HTR1A, HYAL3, IDUA, IFI30, IFRD2, IL17REL, IL1B, IQCH, ISCA1, KCNE3, KLC1, KLF6, KLHL40, KRTDAP, L3MBTL1, LAMTOR2, LAS1L, LBX2, LENG9, LRRK1, LRSAM1, LTB4R2, LY6L, MAP1LC3C, MAP3K6, MAPK11, MAT2B, METTL13, MFAP2, MPHOSPH6, MPZ, MRPL15, MRPS33, MRTFB, MT1E, MTA2, MTMR3, MUC3A, MUS81, MYCBPAP, MYNN, MYPOP, NAP1L2, NBPF20, NDUFS5, NECAB3, NEURL1, NFX1, NIT1, NOP9, NPAS4, NPM1, NRG1, NSFL1C, NTRK1, OLFM1, OPCML, OR6B3, PADI2, PDIA3, PELO, PLEKHG4, PLEKHH3, PLSCR1, POLR2H, POLR3D, PPP1R14A, PPP1R26, PRKAR1B, PROC, PRTN3, PSMD7, PTMS, PTX4, RAB11FIP3, RANBP2, RAPGEF2, RASGRP4, RBM24, RCSD1, RER1, RFC1, RGP1, RHCG, RNF207, RPL13A, RPL21, RRAGA, RTL8A, RUNX1, RUSC2, RYBP, SCARA3, SCUBE2, SEC11C, SEMA4G, SERBP1, SGSM2, SHKBP1, SLC20A1, SLC39A4, SLC45A4, SLF1, SLX1B, SNRPN, SPAG6, SPSB3, SSX1, STARD3NL, STUB1, SURF6, SYN1, TAF1, TENT5C, TKT, TMEM114, TMEM151A, TMEM214, TMEM97, TMPRSS9, TOMM40L, TOP1MT, TOR2A, TRIM28, TRIM55, TSC22D3, TSEN34, TSTD2, TTC16, TTC21A, TTC7A, TTLL10, TTYH3, UBE2E2, UBE2I, VASH1, WTAP, YBEY, YBX1, ZBTB7C, ZFAND4, ZNF181, ZNF22, ZNF322, ZNF396, ZNF423, ZNF66, ZNF813, ZNF85
Column: 13148_2023_1509_MOESM8_ESM.xlsx-Suppementary_Table_7-Unnamed_8
Caption: Of the 1**8**  Additional file 8. Supplementary Table 7. Genomic regions in which DNA methylation is significantly correlated to length of time to diagnosis (days) by Kendall rank correlation (FDR < 0.05)

Genes (91): AASDHPPT, ABCB10, ACADVL, ACTN2, ACTRT3, ADM, ANKRD20A1, ATMIN, C11orf87, CARD6, CCDC9, CCNG1, CCNK, CEP85L, CLXN, COL1A1, CSGALNACT1, CYP27A1, DCAF4L1, DET1, DIPK2A, DIS3L2, DLGAP1, DNAJA4, DNAJC28, EGLN2, ENO1, ESRRB, FAM114A1, FAM168A, FAM229B, FBXO38, FIZ1, GALK1, GOLT1B, IQCH, KCNJ10, L3MBTL1, MTMR3, NBPF10, NCSTN, NF1, NIT1, NKAPD1, NOL6, OST4, PALM3, PDE4B, PIGV, PMS1, POM121, PPIF, PPP1R26, PRKAR1B, PRR15, PSIP1, PSMD14, PYCR3, PYGB, RAPGEF2, RASGRP4, RCCD1, RPL17-C18orf32, RPL29, SERBP1, SLC26A2, SLC2A9, SLC45A4, SLC4A2, SLFN11, SNAP25, SNRPN, SPA17, SPINDOC, SURF6, SYCP1, TAFA3, TES, TMEM97, TSC22D3, TSTD2, TTC16, VAV3, WTAP, ZBTB17, ZNF181, ZNF324B, ZNF525, ZNF630, ZNF813, ZNF875
Column: 13148_2023_1509_MOESM4_ESM.xlsx-Supplementary_Table_4-Unnamed_11
Caption: pairs representing women diagnosed at above 50 years of age (representing post-menopausal breast cancer), 15**4**  Additional file 4. Supplementary Table 4. List of significantly differentially methylated regions (FDR < 0.05, group mean difference > 0.075) between cases and matched controls in prospectively-collected buffy-coat samples, limited to samples collected from women diagnosed after the age of 50

Genes (111): ADCYAP1, ANKRD20A1, ANKRD24, ARID1A, ATMIN, ATP8B2, ATP9A, BLOC1S6, C11orf87, CALM3, CARD11, CCAR2, CCDC124, CCDC146, CCDC77, CCDC9, CCNA2, CCNG1, CCNK, CEP85, CEP85L, CLPB, COL1A1, CRIP2, CSGALNACT1, CYP27A1, DCAF4L1, DIPK2A, DLGAP1, DNAJC28, DRC8, EGLN2, ENO1, ESRRB, FAM168A, FAM229B, FBXO38, FBXO43, FILIP1L, FIZ1, FMNL2, FUZ, GJA4, GOLT1B, GPR137C, H1-6, H2BC18, HBP1, HEBP2, HEXB, IQCH, KCNJ10, KRTDAP, L3MBTL1, MT1E, MTMR3, MYNN, NAV2, NBPF10, NF1, NFE2L1, OFD1, PIWIL3, PMS1, PRKAR1B, PSMD14, PSTK, PYCR3, RAPGEF2, RASGRP4, RBM24, RCCD1, RND3, RWDD2B, RYBP, SEMA5A, SERBP1, SLC26A2, SLC2A9, SLC39A3, SLC45A4, SLC4A2, SLFN11, SP3, SPA17, SPINDOC, SURF6, SYDE1, TAFA3, TBC1D2, TBX5, TES, TGFBRAP1, THTPA, TKT, TMEM126B, TPI1, TSC22D3, TSTD2, UBE2E2, VAV3, VPS26A, WDR6, XTBD1, ZBTB26, ZNF525, ZNF630, ZNF66, ZNF774, ZNF813, ZNF875
Column: 13148_2023_1509_MOESM3_ESM.xlsx-Supplementary_Table_3-Unnamed_11
Caption: beta values > 0.075. The full list of DMRs is given in Additional file **3**  Additional file 3. Supplementary Table 3. List of significantly differentially methylated regions (FDR < 0.05, group mean difference > 0.075) between cases and matched controls in prospectively-collected buffy-coat samples. The correlation between DNA methylation levels at these regions to time to diagnosis was determined by Kendall rank correlation

Genes (93): ABHD6, ACSS2, ACTN4, AEBP2, AGO4, ANKRD20A1, AP2A1, ARL8A, ARMC2, ATG13, ATP6V0C, BBS1, C8orf74, CACNA1D, CDC123, CDH13, CFAP99, CNTN5, COMMD4, COX7C, CST8, CUX1, DCAF12L1, DDX49, DLGAP1, DLGAP2, DNLZ, EBF2, EEIG2, ERC1, EVA1C, FLOT2, FNDC11, FRMD4B, FUOM, GLA, GNG13, GOLPH3L, GSE1, HEBP2, IQCK, KIF20B, KNG1, LRRC45, LUZP2, MEGF6, MMP15, MRPS6, MTA1, MTA2, MTMR9, NBPF20, OOSP1, PEAR1, PHF2, PLA2G1B, POLR1B, POTEM, PRKAR1B, PRKCH, PRUNE1, PTMS, PUS1, REPIN1, RGPD2, SEMA6B, SETD1B, SFTPB, SGSM2, SKP1, SLC37A1, SLC38A1, SLC45A4, SLX1B, SORL1, STRADA, SURF6, TAFA5, TARS2, TBCK, TM2D3, TMC5, TMC8, TMEFF1, TMEM114, TMX2, TUSC1, VIT, VSX2, WDR82, ZGPAT, ZMAT4, ZSWIM4
Column: 13148_2023_1509_MOESM9_ESM.xlsx-Supplementary_Table_8-Unnamed_5
Caption: (Additional file 1: Table S8, Additional file 10: Fig. S3). The PAM model used 4**9**  Additional file 9. Supplementary Table 9. Genomic regions utilized by the PAM prediction model

Paper: PMC10262593
